Paper: PMC3377712
Gene lists read by software from the paper's tables and supplementary files (Rummagene). Names were converted to human gene symbols, whatever the organism studied; row order is not kept.

Column: pone.0037818.pdf-1-1_3Cluster
Genes (7): C12orf57 C2 C3 C4A C7 MIEN1 POLR3H
